Source: Rummagene, which extracts columns of genes from supplementary tables. Genes are given as human symbols even where the study used another organism, and not in the table's order.

Genes (174): YEATS2, STAT5A, ALDH1A3, CDCP1, NCOA7, UBE2L6, BCAR3, CFB, BPGM, TNFRSF10B, NLRP1, IFIH1, FNDC3B, IER3, TNFAIP3, NFKB2, SAMD4A, LAMP3, N4BP1, LAMB3, RIGI, GK, BTG3, TUFT1, GCH1, PARP12, SOCS3, ATF4, ERN1, IL1A, CDC42EP2, CLDN1, LTB, BIRC3, IFNGR2, WTAP, G0S2, EFNA1, RBMS2, SLFN5, ETS1, CYLD, NFKBIZ, GTPBP2, LAMC2, C3, NFKBIA, SLC7A1, CSF1, SERPINB2, BTG1, C1R, IRF1, CXCL5, PARP14, ULBP2, SMURF1, JAG1, NKX3-1, SP100, SOD2, SMOX, NFKB1, PARP9, ICAM1, TNFAIP2, ARHGEF28, COXFA4L3, EBI3, HBEGF, AFAP1, LIPH, SLC11A2, UBC, LCN2, TNIP1, SEMA7A, ZSWIM4, ITGA5, PLAUR, AFAP1L1, INHBA, CXCL3, SMAD3, CCL20, AMIGO2, DUSP5, NCF2, FGD6, IRAK2, PRDM1, NRCAM, N4BP3, BMAL2, VEGFA, MAFF, LIF, SLC9A8, COL4A1, PDGFB, IFI44, CSGALNACT1, TYMP, RELB, OSMR, GBP1, BCL2A1, SLC5A5, TRIO, C1QTNF1, FOSL1, PLSCR1, KYNU, EIF5A2, GRB10, MTHFD1L, B4GALT1, IL6, PLA2G4C, SERPINA3, SERPINB1, FEZ1, NTN4, IRF9, CSF2, PEAR1, IL23A, ARHGEF2, CXCL1, ANKLE2, ANXA3, C1S, SDC4, DAB2, SPTBN1, ZC3H12C, SLC25A37, RNF41, BATF2, AKAP12, DNAH17, PDZK1IP1, VAV1, SYNGR3, CMTM3, PTGS2, CXCL2, LGALSL, SAT1, TRIM25, FST, RHBDL2, DTX3L, GAB2, SAMD9L, RHOF, TNFRSF10A, MYPN, IFNGR1, FLNB, CSF3, IL1B, IL32, IFIT3, DRAM1, UPP1, XDH, PPP1R15A, CHST11, PLAU, DUSP1, TLR2, ASS1, TGFA
Column: 41598_2021_82221_MOESM4_ESM.xlsx-Terms_with_Genes_up_all_three-Unnamed_6
Caption: (GO) annotation terms for the three cell line SARS-CoV-2 signature (Fig. 3b; Supplementary Data **S3**)  Supplementary Information 4

Genes (606): ESD, SACS, SLC9A7, FHIT, CD8A, XYLT1, RGS9, ZNF765, PUS3, CA8, SUN1, RNF170, MAN2A1, DNAJC3, LDLRAD4, RPL22L1, RPS3A, ESRP1, LYRM1, SGCB, EIF3F, MANBA, ZFYVE9, SPRN, ZMYND12, MOXD1, ACSL4, LRP12, REPS2, SLC25A27, ROR1, ZDBF2, PPIL3, COL5A1, CYB5R4, NGLY1, SCG5, FAT4, PARVA, RGS17, GAB3, VDAC2, RSPH9, SVIL, PRKCG, FHL1, AMFR, CD40, MXI1, CSDE1, RPL10A, APLF, CAB39L, PFDN2, SBDS, DCLRE1A, BBS2, SYCP2L, MSH3, PRSS12, CDKL2, FEZ2, KLHL8, HSPA9, ZNF655, CACNG7, GJA1, CNNM4, RPS15A, LAMB1, STEAP2, ECM2, NIPA1, SH3YL1, TGFBI, SSR3, DYNC2LI1, SPINT1, PAQR8, UBE2E2, CD9, CAPN2, NEK11, ROS1, ARSG, LUM, TOMM20, SERPINB3, NHLRC3, ELOVL7, PRKCH, LRBA, ZDHHC21, NAB1, HMGA2, HIP1, EIF4E3, IFNE, ZNF573, GLG1, ENTPD4, ZNF699, CDKN1C, B3GALT4, PLTP, SMS, RBKS, TIMP2, POPDC3, ICA1L, COL4A5, RPS6KA5, SMURF2, SH3D19, ZDHHC9, PCDH1, CA2, FBXO25, TAF12, EIF3D, THG1L, RTCA, RMND1, GPBP1L1, NHEJ1, CCNDBP1, PPP1R1C, SHC2, VPS35, DOCK3, PAQR5, CALU, RPL3, RBM34, DNAJC10, ZBTB8A, DLG3, YIPF4, PHF20, CDCP1, SMARCA1, TLE1, PIGV, LTBP2, LIAS, ANTXR2, UFSP2, TNRC6C, SCFD1, RASGRF2, MYL12A, STAT5B, BEX2, QPCT, SMYD3, TM9SF2, EML5, HLA-B, ANP32B, RPL26, NOS1, DAP3, SLC50A1, SCMH1, CPEB1, CDC16, F2R, CATSPER1, CD44, ALOXE3, IMMP2L, SLC16A6, SPATA7, CREM, DNAJC21, PTCH1, IFT38, ADARB1, IDS, RPS6, EDEM3, HMGCL, RNF212, ATP1A2, RPL30, TAF1, IFRD1, HAUS4, DGKA, TMEM192, KIF1B, RNF149, DNAH5, CPSF4L, OARD1, URI1, MOAP1, PRKD3, EIF3M, NRN1, IGF2R, CDH3, EDEM1, IGFN1, SLC4A7, CPM, DPY19L3, STYXL1, DNAJC1, ORMDL1, ITGB1, METRNL, COMMD3, SRP72, STX7, CD59, POLR1D, MAPRE3, PDE2A, KCNQ5, EFEMP1, SCN9A, RPL38, PLXNA3, FBXL2, PAX6, AGTPBP1, SPOCK1, PTPRN2, GPR137B, TPM1, SLC25A40, DCBLD2, SLC25A43, GDAP2, VWDE, PRKAG2, MAP2K5, AZU1, NFASC, CRTAC1, SRCIN1, GPR160, RPL12, LMAN1, RAB11FIP4, NFKBIL1, WDFY2, DHRS7, USP46, ZNF853, LTA4H, RAMP2, PPARG, RPL37, KCTD11, ABCA1, WIPI1, CCPG1, AKTIP, PAPPA2, ODC1, SLC35D2, ANKRD28, H3-3B, WARS2, GJA3, KLC1, LAMC2, NCBP2, TIMM9, DAW1, CAMLG, EIF1, FAM220A, DCAF4, CHRNB4, CTSB, TMX3, RAET1E, APP, KDSR, PRKCD, GLTP, DDX10, ARSD, FANCF, GTF2IRD2B, ANKRD27, HTR1D, ATG7, KRT34, PTP4A3, UBASH3B, TERF2IP, KIF5A, GNPTAB, MDK, IMPACT, IL20RB, P2RX4, F11R, DACT1, DPH3, NTAQ1, DUS4L, WDR17, ELP2, GPR107, BNC2, KIF27, ITGA3, PLEKHA2, LOXL2, RIN3, NFXL1, CDK8, MEIOB, TPST1, CLNS1A, TBC1D7, PTPRO, IL3RA, EIF3H, ATP2B4, SLIT1, LAMA4, CLDN4, STEAP1, CCBE1, MR1, PREPL, CTDSP2, MMP7, UGGT2, MYOCD, PXDN, SLIT3, PCMTD2, ATP11C, RASGEF1A, HSD11B1, ZNF514, SEZ6L2, CORO2B, IFNAR1, B3GALNT2, BBIP1, MKKS, GALNT12, UNC5B, NR2C2, DDX6, CHST1, HHIPL2, RNF182, SORCS2, F2RL2, PTPRF, ITGAX, NIN, KIF5C, CYP4V2, CYP20A1, GPR179, AHNAK, TSC22D3, COL4A6, BEX4, YIPF5, HEBP1, PLEK2, GSTO2, SEC63, SH3KBP1, ELF4, SYNC, EEF1A1, EFNA5, PIP4K2C, UHRF2, ZC3H8, DSC2, FMNL2, LAT2, MTIF2, CPQ, MIOS, DLEC1, RCN1, ERP44, WSB2, DSG2, ZCCHC7, PODXL, ARHGEF10, CAPN12, COL5A2, EFHC1, PTHLH, AXL, NACA, EIF2S3, DHRS12, ZNF449, SMARCAL1, DPH5, RPS13, CD47, TDP2, LRRC32, RNF32, KIF1A, RPL5, SLC37A3, LAMC1, PSEN1, NALCN, EFNA3, CDC42SE2, ZNF470, DPYD, ZNF343, PITPNC1, P2RX5, OLR1, RNF125, KANSL1L, NT5E, CHRFAM7A, BMPER, RAC1, GTF2H3, CCNY, HGSNAT, CDH4, SERPINE2, CRYZL1, ERLIN2, CBS, NKX2-8, TXNL1, AMPD3, CFAP68, ZNF354C, ZFP1, PNPLA4, IGIP, NFU1, NRG1, TMEM181, UFM1, LRRC8C, RYK, ATG5, HK2, PRX, JAK3, REEP2, ABCA5, RABGEF1, DRAM2, YBEY, ARL6, FYN, P4HA3, CNIH3, TPBG, SUPT3H, SLC39A14, CLMP, FTH1, TOM1, DDAH1, MBP, SERPINB8, VAT1, ICA1, SLC8A1, KCTD19, SCARB2, HOMER2, PAPPA, GLRX3, TSPAN31, AOX1, LTBP4, HES7, SDAD1, HMGN4, EIF3E, MRPS33, UTRN, PLA2R1, TES, TM6SF1, MRPS35, NSUN7, MYZAP, NEBL, HSBP1L1, KANSL3, NAPG, EXOC4, WWC3, SLC30A6, RNF14, MYO1D, ITGA6, ANAPC16, CTNNAL1, SLC16A2, RPS23, MTMR2, DDIT3, LAMP2, PLEKHA8, SPIRE1, IARS1, RAB39B, TGFA, ANTXR1, RASGRP2, EMP1, ALG9, DYM, ACAP2, MSRB3, ALOX5AP, AADAC, ULBP2, ACTG1, UAP1, CEP57L1, ALKBH3, VPS13A, IGF2BP2, DMKN, ATP6V1C2, RIC8B, COL12A1, SDR16C5, RAB27A, PLCB1, NPHS1, CCNB1IP1, CLGN, KCNQ3, CERS5, RAB3B, RPRD1A, MAPT, SLC35F2, USP40, SNX5, ITPR2, FKBP9, B4GALT6, PTP4A2, GALC, FSTL1, TMEM167B, SRPK1, NPM1, DOCK4, ABI3BP, NAPB, FADS3, EIF4EBP1, COPG2, PNMA1, SDK1, LTAP1, ZMYND11, ATP2B1, IGDCC4, RAB3IP, NIPSNAP3B, ABCA10, PHF21B, TMEM44, ZNHIT3, RPL7, FOXL1, IGF2BP3, PDIA5, FZD6, ADAM17, ITGB3, UXS1, PIWIL2, ITPR3, CLDN12, MPP1, GPR161, DHRS2, ZNF846, B4GALNT2, BKGD, BIVM, ERAP1, F2RL1, RALB, TATDN1, ZFP82, LCP1
Column: 41598_2021_82221_MOESM4_ESM.xlsx-Terms_w_Genes_A549-specific-Unnamed_5
Caption: (GO) annotation terms for the three cell line SARS-CoV-2 signature (Fig. 3b; Supplementary Data **S3**)  Supplementary Information 4

Genes (710): PLK3, ARK2N, UPF3B, DUSP16, S100P, DNAJA2, CCNL1, LNX1, GRHL1, KIF26B, BCL6, OPRL1, PTGER4, SLCO5A1, ZBTB43, DCP1A, PARP14, GOLGA8A, POLR3A, IFIT1, BATF2, RNF213, TMPRSS2, MPZ, HLA-F, IFI35, PIM1, APOL2, PSPH, HELB, SHISA2, FRS2, MB21D2, TEP1, TRERF1, ARID3B, NHSL1, CHST3, NFKBIE, SLC1A3, STK10, SAMD9, APOBEC3D, ITPKC, SUPT20H, TDRD7, PELO, SSTR2, VPS37C, LMO2, NLRC5, SOX13, PPP2R5B, TBK1, KIF6, TRAF1, PTGS2, JDP2, RIGI, ZNF619, CHMP1B, SAMD9L, ZNF317, GTPBP1, FZD4, ZNF710, ZBTB4, CYTH3, RAPGEF5, KLHDC7B, ZNF577, FUT3, TRIM14, N4BP1, KIN, PIP5K1A, NOD2, SP100, TLE3, FAF2, PATL1, POGZ, BTG2, RICTOR, EHD4, IL1B, SLC34A2, TAP2, CWC25, TRIP12, PPCDC, RIPK2, TLR3, ZNF44, RAPGEF1, GBX2, PIK3AP1, ZNF184, PTGR1, ALS2CL, KMO, NT5C2, PSMA6, IL2RG, IRGQ, PHLPP2, PTK2B, CDKN2AIP, B4GALT1, TFAP2A, RASGEF1B, RP1L1, MAFG, TGIF1, KCNJ15, TNFAIP1, PLXNA2, DDO, CNKSR1, VEZF1, PKP1, CYP2J2, ITGAM, RABGAP1L, SPRY2, TNFSF13B, TAF2, GPRC5A, LGMN, RBM48, ABTB2, IL10RA, AKAP3, YTHDC1, AHR, HELZ2, MACC1, GBP5, SIX1, MID1IP1, TNFAIP2, PLEKHA4, GATA3, ARHGAP26, SLC25A28, EYA3, GORAB, DUOX2, CAB39, ZFP36, SAA4, FDCSP, IRS2, SYNJ1, DUSP8, ARHGEF37, RREB1, COL16A1, MRGBP, CPEB3, TAOK3, ADAMTS1, ISG15, GSDMA, STARD13, ZNF791, SHROOM3, RASSF4, JARID2, PLXNC1, GUCA1B, GTPBP4, LTB, IRF6, LIFR, FSD1L, ZFHX3, S1PR2, MAP3K8, SMAD7, ZMYND8, NAGS, TNFRSF25, CRY2, FOXK1, RFTN1, TMEM170A, ZNF222, ATP13A4, WARS1, NUDCD1, BCAR3, EPC2, BAHCC1, NFKBIA, SLC9A8, BAZ1A, PHACTR4, EPC1, RIPK1, GJB3, MLLT3, DNAJB4, SACK1G, SEMA4C, UBA7, ZNF562, MX2, MEIS1, CMIP, RASSF9, OTUD1, RCAN1, SERPINB2, HSPA1L, DDX47, G0S2, LRRN3, BCL2L13, ZNF3, SMARCA5, LGALS9C, PRSS8, TP53INP2, POLR1H, DCLRE1C, ZNF431, ARL4D, ZBTB9, TNFAIP3, ST3GAL4, FOSB, ABHD4, MUC4, CXXC4, KLF10, TRIM56, IFIT5, AKAP8L, ACTN2, ICAM4, ZNF267, SIPA1L2, CSF1, FBXO38, RIMKLB, ZNF608, RAB11FIP1, ARID5B, MUC1, NET1, TP53BP2, GDF15, TBC1D22B, SH3PXD2B, ZNF35, RBM11, PARP9, IL4I1, CSF2, ERCC6, SSH1, JUNB, ATF7IP2, TOR1B, UBD, IFITM2, GTF2B, CDKN1A, STAM, CD274, NFKBID, RBM5, RNF19A, NUAK2, HSPB8, RNF180, ZNF304, ZNF441, PPARD, RBM12B, TAP1, NBPF10, APOL6, NRBF2, PSTPIP2, LAMA2, SRL, LRCH1, TERF2, CREBBP, CAMTA2, PELI1, OASL, FOS, TRIM25, IL12A, GTF2IRD1, GJB4, RBBP6, PRSS22, B4GALT5, BRF2, KANSL1, KLF4, RELA, FUT4, FAS, RSAD2, IRF7, CSRNP1, ZSWIM6, PDZD2, HERC6, NR3C1, HSD17B14, BTN2A2, TGIF2, GCNT2, PREP, EIF2AK2, RNF115, DTNA, NAMPT, FLCN, SLC25A25, SIX4, HSH2D, BACH2, EGR1, DENND2B, NOS3, SYNPO, TLE4, PRDM1, VANGL2, SEC16B, DAB2IP, PPFIA1, APOBEC3G, NLRP3, TICAM1, DDX60L, NGFR, DTX3L, XRN1, SLC3A2, APOBEC3F, PLA2G6, ZNF195, ATL3, TAPBP, BST2, TRIM29, SLC6A9, KLF5, MGAT4A, ATF7IP, FRYL, C6orf58, ARID4B, OVOL1, FOSL2, HIVEP2, NMI, TRPS1, CTIF, ZNF460, HDX, CCL22, NFATC2, NRCAM, ASAP1, KCNJ14, YTHDF1, ZNF223, PGLYRP2, ZNF627, AMOTL2, PLEKHG2, CARD16, STEAP4, SLC2A12, CYLD, NUB1, RHBDF2, KIAA1217, ZBTB38, RSRC2, BCL9L, USP42, DAPP1, FSTL3, CNKSR3, ZBTB20, TRIO, TET3, RAC2, CHD7, MAP4K4, EGR2, TRIM5, ERCC4, COL9A2, FRMD4B, PHACTR2, ETV7, NR1D1, RTP4, GRINA, MTF1, IDO1, PLEKHG5, GAL3ST4, SH3BP5, BDKRB2, ZNF175, FBLL1, UBE2Z, REL, FNBP4, CMPK2, BCL2L14, TMCC1, KDM6A, PDE4B, FOXJ3, SMCHD1, DDX5, TRIM21, PAX8, ZFHX2, DLGAP4, E2F3, SIDT1, MTCL3, BMP2, RND1, PER2, ZNF620, ZNF292, INSC, RSF1, GBP1, RNF111, NEDD9, PTAFR, PLK2, PLA1A, VEGFC, GSDMB, KPNA7, CLK4, PRKD2, FAP, RUNDC3A, DENND3, CNOT4, GCNT3, HES1, IPCEF1, ZNF564, PSMB8, SEMA3A, GRHL2, CXCL10, AREG, ZBTB10, ZSWIM4, DUSP1, SH2D4A, BBC3, TRIM22, CASP7, PGM5, BTN2A1, YTHDF2, LGALS9, MPZL3, RNASE1, HLA-DQA1, PAQR7, OSGIN2, IKZF3, DSP, ZNFX1, CX3CL1, BCOR, ISG20, ZNF7, NEDD1, IFI44, TJP1, SOX4, EXOC3L1, USP43, IRF2, TRIM38, SP140L, ARHGEF38, NEURL3, DCUN1D3, HNF4G, MAFK, SPEN, SLC25A51, SP8, PDC, ZNF254, UBE2L6, SLC15A3, B3GNT7, ZNF398, GBP4, ZNF229, RAET1L, OAS2, DUSP15, USP6NL, RALGDS, CNOT12, NAA38, RNF144B, SIK1, CPEB2, MAST4, PER1, ST6GALNAC5, GMPR, SP110, TLR6, AGO2, TSC22D2, SAMSN1, DHX58, RBM39, ZBTB5, TNF, BCL3, GON4L, IFIT2, HERC5, NOD1, NCOA7, SULT1C2, CYP1A1, ANKRD1, EDN2, STYK1, SLU7, RASGRP3, GNE, SUN3, RLF, USP15, KRT17, ARHGAP17, THAP1, ADAR, HMOX1, RNF114, FEM1B, TSPAN14, JAK2, PHF12, APOL3, CP, ATP2C2, THEMIS2, ZNF83, ASPHD2, CEACAM5, LAMP3, CXCL17, GFOD1, UBR4, ARRDC3, IFNB1, IFIH1, IL24, AZGP1, TIGD6, BDNF, TLR1, MEF2D, WHAMM, TMPRSS3, TNFRSF11B, MKX, ZNF217, KDM4A, NCOA6, PNPT1, SH3BP4, EP400, MCPH1, GZF1, SPSB1, CYTH4, ADCY4, TLK2, MARK3, PARP12, KRTAP2-3, MOB3C, FBXO6, LARP4B, DSG3, OTUD7B, SAMHD1, LYN, TDRD9, GPR132, CARD14, ZNF200, RNF216, ETV3, ADM, DHRS9, LAP3, GLI2, AOC2, BEST3, IFITM1, THBS1, SECTM1, NFAT5, SRFBP1, TRIM16, ZNF382, REC8, ZFX, ZNF462, IFI16, RNF44, ADAMTS4, SLC37A1, SMG7, YEATS2, RAB42, TAGLN, AKIRIN1, PTGER2, H1-3, SEC24A, CALD1, SHISA5, LATS2, HDAC9, IFIT3, WHR1, PIM3, TNXB, CASP10, NEDD4L, PIWIL4, SGK1, STAT2, BAZ2A, TNFSF10, ZNF615, DEPDC7, SLC5A1, IER5, PARD6B, PANX1, RASSF6, KRT16, GIMAP2, CBX4, ZCCHC2, SERPINB9, DLL1, EGLN3, PARP10, GNB4, KAT6A, PPP4R4, NFKBIZ, FEM1C, DHRS3, SKIL, USP18, CTH, HMGXB4, ADRB2, CPED1, CAMK1G, SULT4A1, SLC7A5, NLRP1, PML, ZNF649, IRF1, NAV2, HAPLN3, ZNF224, AFF4, GCKR, MYCBP2, CYP2B6, STAT1, CASP1, CXCL11, ZC3HAV1, DAB2, NLRC3, NUAK1, PCDHB15, MLKL
Column: 41598_2021_82221_MOESM4_ESM.xlsx-Terms_w_Genes_Calu-3-specific-Unnamed_5
Caption: (GO) annotation terms for the three cell line SARS-CoV-2 signature (Fig. 3b; Supplementary Data **S3**)  Supplementary Information 4

Genes (1089): FOXO3, TXNDC9, SYNGR3, JMJD1C, HRH1, LACC1, MATN3, EPS15, MICALL1, STC2, SRPK2, ZNF805, ZNF776, CFLAR, ATP2A3, DIAPH2, CNTNAP1, RBAK, NCF2, CD22, TFPI, TPRG1, RNF169, ZXDB, CEP63, ZNF311, EML2, RBCK1, OXTR, SMAD1, SLC41A2, WDR47, ELL2, VIPAS39, PDGFA, TGDS, PTPRM, ZKSCAN8, FICD, SCAPER, STX11, SNX6, LRSAM1, BAIAP2L1, FOXN2, OGT, LEPR, RALA, R3HDM2, ARHGEF28, TOB2, TMOD2, PLAU, SH3GLB1, MTSS1, ZBTB21, IBTK, CREBRF, SLC24A1, ZNF350, PHF21A, CDC42EP3, INSR, SERPING1, UBAP1, OCRL, EIF4A2, PVR, MOCOS, ZNF570, CLEC2D, ZNF260, SPRY1, SFR1, TMEM59L, NKAIN4, SAMD8, ZNF490, PBX2, STARD3NL, PPEF1, CHMP5, RAB8B, GBP3, USP53, FAM114A1, TANC2, ZNF211, SLC38A1, NPC1, ZDHHC17, SPRED1, SERPINB7, CLIP3, GEM, CLCN4, CLIC4, STAT4, CEP170, RTN2, UGCG, WDR41, KDM6B, SLC38A2, GPCPD1, PIK3IP1, BNIP1, ARHGAP12, ATAD1, WRN, SIAH2, SPIN1, PTPRK, COPB1, JAK1, PPP1R15B, MIA3, SIM2, WBP2NL, MAP3K13, RBM33, RHBDL2, TRMT10B, CYTH1, MAP4K3, APOL1, BTG1, GABBR1, SH3BP2, MRPL10, VRK2, PTPRJ, SIAH1, MAP1LC3B, ITGA2, SOCS2, HBP1, ZNF585A, KLC3, USP3, GOLGA5, ZNF12, SAMD4A, LRIG2, STAU2, ZFP90, POGK, RUNX1, KLF11, DDX60, RNF217, PAK2, ZNF185, CCT6B, TARS1, PARP4, SRSF12, FBXO32, PEAR1, SYT1, ZNF800, CCL2, PHLDB2, TCF12, BLTP1, ZNF280D, CLDN1, GADD45A, TAF1D, RGS10, DNMBP, C1RL, INPP4B, C14orf93, CSNK2A2, ALPK1, PPP3CC, MORC3, DDHD2, ARL14EP, ANK2, MDM4, PPP1R18, ZNF669, UBQLN1, CUL4A, RNF146, INO80D, QNG1, ANKLE2, JRKL, MTMR9, IL31RA, ZNF862, JMY, COL7A1, CCNH, BCL10, RCOR2, SLC1A5, ZNF134, IL4R, MCAM, IL11, ITGA5, ABLIM3, DOCK9, GABPB1, RBM22, PTX3, SMAD3, GPT2, AGO4, WDR75, ZNF674, ZMYM4, EIF2A, POLR3GL, ZZZ3, TAPT1, ZSCAN21, DLG1, PICALM, ANO6, BLZF1, CHAC1, ZNF146, AKAP9, OGFRL1, RNF145, JOSD1, ANAPC10, MID2, MXD1, NUFIP2, TCEA1, RBM43, CBFA2T2, RNF214, MAP4K5, BRSK1, GRPEL2, LETM2, WDR5B, CLASP1, SPPL2A, CERT1, CCDC50, BBS12, COL4A2, ZNF773, SLC35G2, WTAP, RASGRP1, KATNBL1, PHF11, HEATR5B, FRMD4A, KCMF1, ARHGEF2, GCA, KLF9, APBB2, ZNF550, LAMB3, SLC25A36, BTBD10, FOSL1, ACTR3, RAB3GAP2, TNFRSF10B, FOXO1, EGFR, ZNF697, LHFPL2, STX16, GATAD2B, CLPX, FGD4, USPL1, ANKRA2, KLF7, DDIT4, CDC42SE1, GADD45B, AZI2, ZNF473, COL22A1, UBE2E1, MMADHC, WDR48, PYROXD1, PLAUR, PRKCE, PLEKHG1, MOSPD1, DYNC1LI2, LST1, TSPAN2, RP9, HLA-C, DYRK1A, ARFIP1, ZHX1, C3orf52, EPN2, INTS6, TRIB3, TYW5, PGGT1B, SALL4, FAM114A2, ANKRD13A, TOM1L1, DOCK6, F3, TGFB2, GTF2F2, CHD2, PDCD10, DENND5A, ZNF770, COL4A1, DLC1, CREB5, RBFOX2, IGBP1, ZNF641, LUZP1, ZNF845, ULBP1, FBXL5, TXNIP, WASF2, SLC9A1, SLC4A5, NOTCH2, CDYL, ASAP2, N4BP3, LRRC8B, CCNI, VAMP2, RASSF1, MEX3C, GIN1, ZBTB46, CCSER2, NTN4, KBTBD2, PPP3R1, C6orf62, FA2H, CSRNP2, RSL24D1, UBE2B, FILIP1L, CSGALNACT2, GDPD1, RIOK3, EAF1, XBP1, AARS1, QKI, SLC1A4, NCK1, PTPN3, RAP2C, LETMD1, OXSR1, FAAH2, UEVLD, COX6B2, EFR3A, RNF19B, PPP1R3B, TVP23B, BET1, STX17, SNAPC1, SLMAP, FST, SAV1, RFK, VEGFA, NIPAL4, MYNN, CCDC125, ZC3H7A, RIN2, GJC1, TADA2A, TRPC1, ZNF766, SNAI2, ZFYVE1, MIER1, SAT1, ATG14, YWHAZ, ITGAV, TMBIM1, MARVELD2, ATXN2L, SMAD2, UNC13A, TRMT11, TNFAIP8, IL18, NIPAL1, ECE1, PDP1, DMTF1, NFKB1, MYEF2, ITPRIP, PPFIBP1, VLDLR, SETD2, ZNF385C, PTPRE, TUBB2B, CLK1, KCNS3, KLHL5, ZNF22, ZRANB1, ARFGAP3, TAB3, ZNF516, MAP1B, YPEL5, PDE10A, DESI1, ZCCHC14, BLTP3A, ZNHIT6, ZNF426, KCTD20, UTP6, BRWD3, TAB2, GCC1, RRN3, FBXL20, RRAS2, MAML2, POLR3D, TNFRSF9, ATF1, UBE2W, VPS4B, TSLIG2, CHMP4C, STK24, TIPARP, CD55, EIF4B, ANGPTL4, NAP1L1, ZSWIM3, ATF4, PHC2, ZNF558, RRAGC, AHCTF1, PTPDC1, MAMLD1, ASS1, RAB21, ZNF841, MTIF3, ANKRD11, SVEP1, TAX1BP1, PNRC1, GSKIP, USP12, PPP2R3C, HLA-E, ADAM9, PNMA2, SEMA7A, ADD2, VDR, FRMD6, ARRDC4, GPBP1, SERTAD2, NABP1, ZHX2, KRABD4, ATXN1, RPS6KC1, YES1, MTM1, USP31, ZNF329, SRGN, GID4, GBP2, CARD11, ZNF354A, MOSPD2, ASNS, NUPR1, ZNF561, ZBTB11, ZNF711, CNOT8, PLSCR4, ZBED5, ADORA2A, ST3GAL1, C1orf52, LARS1, PSAT1, SDCCAG8, RBMS2, SGPL1, SWT1, TTPAL, ZNF543, B3GNT5, OLAH, EPHB2, RUSC2, CYP24A1, ZKSCAN2, IL15RA, ZNF25, NFE2L2, TBC1D12, DGKD, EPB41, CNEP1R1, RAD50, YARS1, DSE, MED10, ZNF529, CACNG8, ZNF436, TSG101, RAG1, UBR2, TXLNG, FGD6, BCL2L1, SLC16A9, MTMR6, TRIM13, UBTD2, ARHGAP31, RSL1D1, NBR1, CD68, SH2B3, SPG11, MYO5B, AMIGO2, MAPK6, RASA1, ITSN2, ZNF140, CALCOCO2, ABL2, NFE2L1, SERINC3, ADTRP, KLHDC10, WDSUB1, KRAS, NOAZFP, POLL, USP25, SETDB2, BMF, RAD52, BACH1, PCK2, DENND2D, MSANTD3, AZIN1, MLH3, GSK3B, ZCCHC8, TRAF3IP2, CCDC174, IL13RA1, CCDC91, UVRAG, ERN1, NCOA1, SREK1IP1, CLMN, ZNF19, SECISBP2, PRTG, TRIB1, DAAM1, AKT3, BEST1, GATA6, CMTM3, UBC, TUFT1, DDX59, RPS27, RNMT, DOCK5, THAP6, SOS2, HPS4, RAB3GAP1, NEDD4, SQSTM1, THSD4, IFNGR2, PPP2R2A, TMOD1, CCL5, WAC, DDX50, PTK6, ETS1, OSBP, CHST11, ZNF621, NHS, LIPH, FCHO2, RNF41, TRMT13, TMEM216, ZEB1, AKNA, ULK2, ARIH1, MACF1, ELF1, ACVR2A, HEATR6, ZNF197, RPAP2, CDK6, IRF5, PKD1L2, ZC3H6, CAMSAP2, ST6GAL1, CDK17, FOXJ2, SHOX2, HSCB, SLC22A15, IMPA1, SERPINE1, SH3RF1, DMXL2, DENND1B, MYO9A, UPP1, PTK2, MTHFD1L, PTPN2, ZC3H12C, ST6GALNAC3, ZNF774, DARS1, HERPUD2, WIPF3, TRAF6, SNX16, RP1, BMAL2, HMG20A, DUSP5, TK2, AGBL2, TAF9, C9orf72, ABCG1, KRT80, TBCEL, ZNF616, KLF12, OTUD4, INPP5F, LRIF1, CNBP, ZKSCAN1, PARP3, SEC22A, INHBE, KHNYN, COXFA4L2, FERMT2, ATP11B, RAI14, NDEL1, INTU, ZNF549, PLA2G4C, MIDEAS, ADPRM, GOLT1B, TPM4, PHKA1, EOGT, PPP1R15A, SLC25A37, PTPN21, CARS1, KLF6, ZMYM2, SEPSECS, SLFN5, COG3, SPTBN1, FBXO45, ATP2C1, DSTYK, SLC43A1, CEBPG, CDK7, ZNF16, PLD1, SUSD3, ARID2, AIDA, CCDC146, TPT1, LATS1, GATAD1, TRIM8, PPM1K, CFL2, POLI, PRNP, LPXN, MSL2, HEG1, METTL18, FGF2, VPS54, WNT9A, NMD3, BIRC2, OSMR, SYNJ2, ATXN3, GTF2H1, RBMS3, BHLHE41, LRRFIP2, H1-0, TMEM106A, ETV6, UBE2R2, C19orf12, DNAH14, GGNBP2, RPS6KA2, USO1, EREG, CLIP1, CHRNB1, CDV3, XPOT, DGKE, LMBRD1, GTPBP10, MCTP1, ALG13, SHANK2, OSTM1, ZNF264, ZNF623, PLEKHM3, TRIP4, TPRA1, IL1A, ELK4, JAG1, PAPOLG, GLIPR1, ITCH, NPAS1, FUT1, STOM, IFNGR1, KDM5B, BCAT1, ZFP62, XIAP, ALOX5, ARMCX3, PIK3CA, SRGAP1, IAH1, SLC7A1, GNAQ, TTBK2, CTBP2, USP32, IL23A, PEA15, ZFAND3, RAB33B, CDC42BPA, ALDH1A3, RSPRY1, HERC4, JUN, PLAA, SLC16A4, ZFP36L1, MED8, RUFY3, IFNAR2, RND3, DENND6A, PEX12, CCDC93, WWC2, CAPRIN2, PTPRD, VEZT, FLT3LG, PIPOX, GK, PTPRH, CRIM1, HNRNPH3, SSPN, PABPC1, C2orf42, COQ10B, CEP104, GFPT1, HIVEP3, DCP1B, EEA1, ALDH1L2, MTMR3, RCOR3, NCEH1, KLF3, IL15, TPK1, ZNF671, PLAG1, EIF1B, C10orf88, CHD1, ZNF239, AFAP1, BNIP2, NKX3-1, CREB1, TAF7, CASC3, DOCK7, GOLT1A, DLG4, RUFY2, RNF24, FLNB, EPRS1, PELI2, ZMYM5, GABARAPL2, SLC35F3, TRABD2B, KLHL29, INPP1, SIRT5, ZNF419, EXT1, RAB9A, USP9X, SENP6, SBF2, SNX24, OFD1, MTHFD2, CTSS, TNFRSF1B, ZMAT1, CSNK1G3, TCF7L2, ZNF772, NFE2L3, B2M, CSNK2A1, CLTCL1, ZEB2, SPMIP4, BTG3, SEMA3C, PTPN12, ADM2, PAWR, UBE2H, PDLIM1, HMGA1, BTN3A1, TNKS, RAB2B, SPAG9, MCL1, STK38L, PIK3CD, SCRN1, C1S, FNDC3B, DENND4A, N4BP2, NEK3, ZNF614, RGMB, INTS12, GK5, CEP120, PAQR3, MAP2, SLC16A1, NR1D2, POLK, TAF4B, CTSO, ZSCAN12, TUBE1, RUNX2, SCYL2, MYOF, ANKIB1, NAV3, CCL17, SWAP70, MDFI, ZNF585B, RALGAPA1, FER, SLC5A5, MB, SNX9, KLHL12, MRAS, STPG1, STRN3, ANXA3, RAPGEF2, LRRFIP1, ATF3, CA13, ZNF451, ZNF2, BRAF, PHLDA1, ZNF581, C1R, PARP8, CORO2A, GPATCH8, ZNF337, L1CAM, ZNF160, REST, RAP1GAP2, PAN2, APH1B, RIT1, CCNK, KDM5A, UBL3, AKAP12, PEX19, CASP4, PPP1R26, PABPC3, EEF2, HSPA13, ZSCAN29, SLC2A1, EZH1, HAX1, RABGGTB, OCLN, GAB2, TEK, GABARAPL1, POC5, LYST, SPOCD1, RHBDD1, KLHL24, ZC3H11A, ZNF432, VAV1, YPEL2, CD2AP, CFAP263, MT2A, PMAIP1, CCNYL1, ZNF274, AVL9, ULK1, RAB31, RBMX2, ACOT9, MET, DNAH17, ASB7, FOXP1, GTPBP2, CBLB, WSB1, BHLHE40, GRB10, RHOT1, ZNF416, PRKG2, ATXN7, PCGF5, PXDC1, SDC4, DYNC1LI1, GNAL, OPTN, RAB5A, EBI3, RASAL2, PLCG2, ZSCAN9, QTMAN, TAS2R5, HOXB9, IL17RD, SMURF1, ZNF572, ZFAND1, ZCCHC9, PRKCI, ZNF283, CLDND1, PDE9A, ERRFI1, IL1RAP, TANK, ZNF280C, HERPUD1, COG5, UBA2, KIF21B, ADNP, ZNF532, AJUBA, WDR44, CDC14A, SLC10A7, H6PD, ATXN2, PSG4, TRIM36, TULP4, ZNF277, LPP, PTER, PRDM4, STK4, SESN2, IL10RB, SOCS6, SCAF8, PNPLA8, R3HCC1L, TRIM44, MBTPS2, PTPN14, CYP1B1, ZBTB2, TNFAIP6, HIVEP1, PLD6, TRMT5, KPNA4
Column: 41598_2021_82221_MOESM4_ESM.xlsx-Terms_w_Genes_A549-Calu-3-Unnamed_5
Caption: (GO) annotation terms for the three cell line SARS-CoV-2 signature (Fig. 3b; Supplementary Data **S3**)  Supplementary Information 4

Paper: PMC7844278 (part 1 of 2)
